Paper: PMC7005316 (part 3 of 3)
Gene lists read by software from the paper's tables and supplementary files (Rummagene). Names were converted to human gene symbols, whatever the organism studied; row order is not kept.

Column: 41467_2020_14396_MOESM7_ESM.xlsx-WikiPathways_male-Unnamed_8
Caption: similarities, a greater number of cell-specific loci were affected with aging in men. Notably, 9**6**  Supplementary Table 6
Genes (130): ABHD5, ADAM17, AEBP2, AKT3, ATP5PO, BACH1, BCL6, BLK, CCND3, CCR1, CD14, CD46, CDC25B, CDC42EP3, CDKN1B, CHMP7, COX6C, CRTC1, CRY2, CTNNB1, CYCS, DAXX, DSP, E2F3, E2F5, EBF1, EIF2AK2, EIF2AK3, ELK4, FBXW11, FYN, FZD1, GALNT4, GDI2, GNAI1, GNAQ, GNAS, GNB5, GSK3B, H2AC7, H2BC13, H2BC5, H3C11, H3C4, H4C4, HK1, HLA-C, HMGB1, HSD17B4, HSPA4, IFNAR1, IL7, INSR, IRS1, ITGA2, ITGB2, ITK, ITPR2, JAK1, JAK2, JUN, KIF2A, KRAS, LCK, LRP6, LYN, MAML1, MAP2K6, MAP3K1, MAP3K5, MAP3K7, MAP3K8, MBP, MEF2D, MGAT2, MYC, NFIC, NPM1, NUMBL, NUP210, PDE4B, PIK3C3, PIK3CB, PIK3CG, PIK3R1, PIK3R3, POLR2K, PPARD, PPP1CB, PPP2CA, PPP2R1B, PRKAG2, PRKCA, PRKCB, PRKCH, PRMT2, PSMA1, PSMC6, PTEN, PTK2B, RAP1B, RASA1, RASA3, REST, RPA1, RPL15, RPL21, RPL30, RPL5, RPS27A, RXRA, SKI, SMAD2, SMAD3, SMAD4, SMURF1, SOCS2, SOS1, SPRY1, SRI, SRSF6, TAB2, TGFA, TGFBR1, TLE1, TLR4, UBE2D2, UBE2I, UBE2N, UBTF

Column: 41467_2020_14396_MOESM7_ESM.xlsx-WikiPathways_male-Unnamed_9
Caption: similarities, a greater number of cell-specific loci were affected with aging in men. Notably, 9**6**  Supplementary Table 6
Genes (122): ABHD2, AMN, B4GALT6, BARD1, BRAF, CCNG2, CCR6, CD200, CD40, CDC37, CDC42, CDK6, CHMP4B, COX6C, COX7C, CSRP1, DDIT4, DHX9, EDAR, EGR2, EPS8, ETS1, FFAR2, FRG1, FYB1, GNAQ, GNAS, GNB4, GREM2, GRK5, GSK3B, H2BC13, H2BC5, H3C10, H3C11, H3C4, H4C12, HLA-DOA, HMGB2, HSPB1, IL7R, INPP5D, IRF2, IRS1, IRS2, ITGA4, ITGA6, ITGB7, JAK1, JAK2, JUN, KLF4, KRAS, LCK, LYN, MAD2L1, MAML3, MAP2K4, MAP2K6, MAP3K7, MDM2, MEF2D, MGAT5, MITF, MYC, NBN, NCOR2, NFATC1, NR2C1, NRIP1, NUP160, PAIP1, PDE4D, PDGFRB, PDK1, PFKFB2, PIK3CB, PIK3CG, PIK3R1, POLR2K, PPP1R12A, PPP2CA, PPP2R1B, PPP2R5A, PPP2R5C, PRKCA, PRKCB, PRKCE, PRKCQ, PSMA1, PSMC6, RASA1, RASGRF2, RPA3, RPL21, RPL27A, RPL30, RPL6, RPS27A, SMAD3, SMAD4, SOCS1, SOS1, SP1, SRF, SRSF3, SRSF7, STAT1, SYK, TBL1XR1, TFRC, TGFBR1, TGFBR2, TLE1, TLR4, TNFAIP3, TRAF5, TRPM2, TXNRD1, UBE2D1, UBE2I, UBE2V2

Column: 41467_2020_14396_MOESM7_ESM.xlsx-WikiPathways_male-Unnamed_10
Caption: similarities, a greater number of cell-specific loci were affected with aging in men. Notably, 9**6**  Supplementary Table 6
Genes (121): AKAP13, AXIN2, BCL2, CCND2, CCR7, CD200, CDC42, CEBPA, COX7C, COXFA4, CRTC1, DAXX, DGKZ, DNAJB1, DYRK1A, EED, FYN, GNAS, GPD2, GRAP2, GRK5, GSK3B, H2BC13, H3C10, H3C11, H3C4, H4C4, HLA-DOB, HMOX1, IRS1, ISG20, ITGA2, ITGA5, ITGA6, ITGB1, ITPR1, JAK1, JAK2, JUN, LEF1, LMNB1, LRIG1, LYN, MAD2L1, MAML1, MAP2K3, MAP2K4, MAP2K6, MAP3K1, MAP3K7, MAP3K8, MAPK13, MEF2A, MIS18BP1, MYC, NCK1, NFATC1, NOTCH1, NR3C1, NSMAF, NUMBL, NUP54, PABPC1, PDE7A, PDK1, PEX14, PFKFB3, PFN2, PIK3C2A, PIK3CB, PIK3CG, PIK3R1, PIP4K2A, PMM2, POU2F1, PPP2R1B, PPP2R5A, PPP3R1, PRKAA1, PRKACB, PRKCA, PRKCB, PRKCH, PRKCQ, PRNP, PSMA1, PSMC6, PTK2B, RB1, RPA1, RPL15, RPL27A, RPL30, RPL37, RPS27A, RPS6, RPTOR, SLC8A1, SMAD2, SNRPB, SOS1, SP3, SPON2, SRSF6, STAT1, STAT5A, SUMO1, TAF4B, TCF4, TCF7, TFDP1, TGFBR2, TLR5, TLR6, TRPM2, UBE2D2, UBE2N, XPO1, YWHAZ, ZBTB16, ZNF2

Column: 41467_2020_14396_MOESM7_ESM.xlsx-WikiPathways_male-Unnamed_11
Caption: similarities, a greater number of cell-specific loci were affected with aging in men. Notably, 9**6**  Supplementary Table 6
Genes (122): ACKR3, AKT3, BAG4, BEST1, BMPR2, CCND3, CDKN1B, CENPO, CNR2, COL13A1, COXFA4, CSRP1, DGKD, GADD45A, GFPT1, GNG2, GRK5, GSK3B, H3C10, H3C11, H3C4, H4C12, H4C4, HIF1A, HMOX1, IFNG, IL15RA, INPP5D, ITGA4, ITGB1, ITGB2, ITPR2, JAK1, JAK2, KCNJ2, KIF5B, KRAS, KRT1, LYN, MAML3, MAP2K3, MAP2K4, MAP2K6, MAP3K7, MAPK13, MAPK6, MAPKAPK3, MCM3, MDM2, MEF2C, MYC, NBN, NCK1, NCOR2, NDUFB3, NFATC1, NOTCH2, NTSR1, NUP35, PAG1, PIK3C2B, PIK3CB, PIK3CG, PIK3R1, PIK3R3, PIM1, PIP5K1B, PPFIBP2, PPP2R1B, PPP2R2A, PRKACB, PRKAR1A, PRKCA, PRKCE, PRKCQ, PSMA1, PSMC6, PTEN, PTPRC, RPA1, RPA3, RPL21, RPL27A, RPL37, RPS27A, RPS3A, RPS6, RRAGC, SEL1L, SELL, SETD1B, SMAD3, SNAPC1, SNRPB2, SNRPF, SOCS1, SOS1, SOS2, SRF, SRSF7, ST6GALNAC2, STAT1, STAT5A, SYK, TAB2, TANK, TBL1XR1, TCEA1, TCF12, TGFBR1, TGFBR3, TLE1, TPR, UBE2D1, UBE2N, UBE2V2, USP15, VAV3, XPO1, XRCC5, YWHAZ, ZNF26

Column: 41467_2020_14396_MOESM7_ESM.xlsx-WikiPathways_male-Unnamed_12
Caption: similarities, a greater number of cell-specific loci were affected with aging in men. Notably, 9**6**  Supplementary Table 6
Genes (118): APH1B, ARHGEF7, ATP2C1, B3GNT2, BRAF, CDC42, CTLA4, CTNNB1, DUSP4, ECT2, EPS15L1, FZD1, GNAQ, GRAP2, GSK3B, H2BC13, H3C10, H3C11, H3C4, H4C12, H4C16, H4C4, HELZ2, ID3, IL10, INPP5D, IRAK4, IRS2, ITGB1, ITGB5, ITGB7, ITK, ITPR1, JAK1, JUN, KCNQ1, KDM4C, KLRG1, KPNA4, LEF1, MAFB, MAML1, MAP2K4, MAP2K6, MAP3K1, MAP3K5, MAP3K7, MCM4, MTX1, MYD88, NCK2, NDUFB3, NDUFB4, NFATC1, NUP43, P2RY1, PIK3C3, PIK3CB, PIK3CG, PIK3R1, PIK3R3, PIK3R5, PIP5K1B, PPP2R1B, PPP2R5A, PRKAA1, PRKACB, PRKAR2B, PRKCA, PRKCB, PRKCD, PRKCH, PRKDC, PRRG4, PSMA1, PSMC6, PTEN, PTPN1, RB1, RICTOR, RPA3, RPL30, RPL37, RPS27A, RPS3A, RPS6, RRAGA, SATB1, SETBP1, SIAH2, SIGLEC15, SMAD4, SNAI1, SNRPB, SNRPF, SOCS1, SOS1, SPAG9, SRF, SSB, ST6GAL1, STAT1, STAT5A, STRAP, SUMO1, SYK, TAB2, TAF4B, TANK, TBL1XR1, TCF7, TGFBR1, TGFBR2, TLE4, TPR, UBE2N, YWHAZ, ZNF33A

Column: 41467_2020_14396_MOESM7_ESM.xlsx-WikiPathways_male-Unnamed_13
Caption: similarities, a greater number of cell-specific loci were affected with aging in men. Notably, 9**6**  Supplementary Table 6
Genes (109): AKT3, ANO10, ANP32A, ARHGAP25, AXIN2, BRCA2, CD96, COL5A2, CPEB4, CTNNB1, DPM2, DUSP6, EED, FBXW7, FRG1, FZD3, GALNT6, GAS2L1, GLS2, GNG2, GSK3B, H2BC13, H3C10, H3C11, H4C12, H4C16, H4C4, HDAC11, HDAC9, HLA-DQA2, HMGB1, HSPA13, IRAK4, IRS1, IRS2, ITGB2, ITPR1, ITPR2, JAK2, JUN, LRIG1, MAP2K4, MAP2K6, MAP3K3, MAP3K7, MAPK6, MAPK8, MARCKS, MCM6, MDM2, MGLL, MYO1E, NDUFB4, NDUFB5, NEDD4L, PDE3B, PDE4B, PELI2, PIK3CB, PIK3R1, PIK3R3, PPP2R5A, PRKACB, PRKCA, PRKCB, PRKCE, PRKCQ, PRKD3, PSMC6, PTEN, PTP4A2, PYGB, RASA1, REC8, RPL27A, RPS13, RPS3A, RPS6, RPS6KA2, S1PR1, SLC8A1, SMAD2, SMPD3, SMYD2, SNRPB2, SOCS1, SOS1, SOX4, SRF, STAT1, STAT5A, STK24, SUPT3H, SYK, TAB2, TCEA1, TCF4, TEC, TERF1, TGFB1, TGFBR3, TPR, TRAF5, UBE2I, UBE2L6, UBTF, WASL, XPO1, ZNF33B

Column: 41467_2020_14396_MOESM7_ESM.xlsx-WikiPathways_male-Unnamed_14
Caption: similarities, a greater number of cell-specific loci were affected with aging in men. Notably, 9**6**  Supplementary Table 6
Genes (105): APH1B, ARHGEF18, ARPC5, AXIN1, AXIN2, B3GNT5, CASP8, CD226, CUL1, CUL5, DAGLB, DYRK2, EDEM1, ELP1, FAM13A, FYN, GNAI1, GPD2, H2BC13, H3C10, H3C4, H4C12, H4C16, H4C4, HDAC2, HDAC7, HIRA, HSPB1, ICOSLG, IGFBP3, INPP4B, INSR, IRS2, JUN, KMT2C, KRAS, LCK, LEF1, MAML3, MAP2K6, MAP3K4, MAP3K7, MCOLN1, MDM2, MEF2A, MTF2, NDUFB5, NDUFB6, NF2, NOG, NOTCH1, NUP93, PDE4D, PIK3CG, PIK3R1, PIK3R2, PIK3R3, PPP2R1B, PRKACB, PRKCA, PRKCB, PRKCE, PRKCH, PRKCQ, PSMA1, PSMD14, PTPN1, PTPRJ, PXN, PYGM, RAF1, RNF2, RPL37, RPS13, RPS20, RPS27A, RPS6, SESN1, SLC4A7, SMAD3, SNRPF, SOCS2, SOS1, SRSF11, ST6GALNAC4, STAG1, STAT1, STAT5A, TCF7, TCF7L2, TEC, TGFBR1, TJP2, TNFRSF11A, TNFSF4, TPR, TUBA1B, UBE2N, VAV3, WNT7A, XPO1, XRCC5, YWHAZ, ZBTB7B, ZNF43

Column: 41467_2020_14396_MOESM7_ESM.xlsx-WikiPathways_male-Unnamed_15
Caption: similarities, a greater number of cell-specific loci were affected with aging in men. Notably, 9**6**  Supplementary Table 6
Genes (101): ADIPOR1, AKT3, AP1M1, APH1B, ARPC3, CACNA2D2, CD274, CDC25B, CDC40, CLEC2D, CTR9, CXCR4, DSP, EXOSC8, FGD4, FZD1, FZD3, GALNT7, GNAQ, GSK3B, H2BC13, H3C11, H4C12, H4C4, HDAC11, HMOX1, HNRNPD, IRF4, IRS1, JUN, KRAS, LCK, LEF1, LYN, MAD1L1, MAN1A2, MAP3K5, MAPK13, MAPK7, MEF2A, MEF2C, NBN, NCK1, NDUFB6, NDUFB9, NFIA, NOTCH2, NUP205, NUP93, PECR, PERP, PHF19, PIK3R1, PIK3R3, PIK3R5, PKIA, PMEPA1, PRKAA1, PRKACB, PRKAG2, PRKCB, PRKCE, PRKCH, PRKCQ, PRKRA, PSMA1, PSMC6, PSMD14, PTEN, RAB36, RAF1, RAP1B, RPE, RPS13, RPS20, RPS24, RPS27A, RPS3A, RPS6, SAP30, SMAD4, SMYD3, SNRPN, SOCS1, SOD1, STAG3, STAT1, STAT5A, SYK, SYNJ2, TAB2, TEC, TGFB1, TLE1, TLR4, TRPM3, UBE2D1, UBE2V2, VAV3, XPO1, ZNF133

Column: 41467_2020_14396_MOESM7_ESM.xlsx-WikiPathways_male-Unnamed_16
Caption: similarities, a greater number of cell-specific loci were affected with aging in men. Notably, 9**6**  Supplementary Table 6
Genes (96): AMIGO2, ARHGAP26, AXIN1, B3GNT5, BCAS2, BCL11B, BLNK, BUB3, CACNG6, CDC42, CPEB4, CREBBP, CRTAM, CYCS, DNAJB6, FRAT2, FRS2, FZD1, GNAS, H3C10, H3C4, H4C12, H4C16, HNRNPU, IGF1R, IRS2, ITGAM, JUN, KAT2B, KCNN4, KPNB1, KRAS, LAT, LRRK2, LYN, MAP2K4, MAP3K1, MAP3K7, MAPK13, MAX, MEF2A, MEF2C, MGAT4A, MTMR2, NCOA3, NDUFB9, NDUFC1, NFATC1, NMT2, NOTCH1, NUP210, NUP93, OLIG1, ORC2, PABPC1, PIK3C2A, PIP4K2A, PKIA, PKM, PRKAG2, PRKAR2B, PRKCH, PRKCQ, PSMC6, PSMD14, PTAFR, PTEN, RAD50, RALA, RAP1B, RB1, RPS20, RPS24, RPS27A, RPS6, RPS6KA2, SAP30, SMURF1, SOCS1, SOS1, SRP54, STAT1, STAT5A, SUMO1, SYK, SYNE2, TAF3, TBX21, THEM4, TLE4, TLR5, TTYH3, TUBA1B, UBE2D2, USO1, ZNF202

Column: 41467_2020_14396_MOESM7_ESM.xlsx-WikiPathways_male-Unnamed_17
Caption: similarities, a greater number of cell-specific loci were affected with aging in men. Notably, 9**6**  Supplementary Table 6
Genes (82): AEBP2, ARHGEF7, ATP6V1E2, BTLA, CDC14A, CDK7, CTNNB1, DCLRE1C, DDIT4, ELMO1, EXOSC1, GANAB, GNB5, GPR153, GPR18, GRAMD1B, GRAP2, H2BC13, H3C11, H4C16, H4C4, HSPH1, ID3, IPO8, ITGA6, KAT2B, KAT6B, KCNQ1, KRAS, LEF1, MAP2K4, MAPK6, MAX, MCF2L, MEF2C, MTMR6, MXD1, NCK1, NDC80, NDUFC1, NMI, NOTCH2, NUP160, NUP93, PIK3C3, PIK3CB, PIK3R1, PIK3R3, PLEC, PRKAR2B, PRKCA, PRKCQ, PSMA1, PTBP1, PTPN1, RAD50, RASA1, RB1, RNF6, RPS13, RPS24, RPS27A, RPS29, RPS6KA2, RPTOR, SAP30BP, SLAMF6, SLC5A2, SOS1, SP1, SRPK2, STAT1, STAT5A, SYK, TLR4, TNRC6B, TXNL4A, UBE2D1, UBE2N, UCP2, XCL1, XPO1

Column: 41467_2020_14396_MOESM7_ESM.xlsx-WikiPathways_male-Unnamed_18
Caption: similarities, a greater number of cell-specific loci were affected with aging in men. Notably, 9**6**  Supplementary Table 6
Genes (77): ABRAXAS1, AKT3, ALG8, ARHGEF18, BRD1, CD200R1, CUL1, DAAM1, GADD45A, GNB5, GRK5, H3C10, H4C12, H4C16, HNRNPA0, IRAK4, ITGA2, JUN, KDM4B, LTBP1, MAP2K4, MAP3K1, MAP3K7, MED17, MEF2C, MMP9, MTX1, MX2, MYC, NCK2, NUP205, NUP54, PDCD6IP, PDE8B, PHLPP1, PIK3CB, PIK3R1, PIK3R5, PKM, POLR1D, PRKCA, PRKCB, PRKCD, PRKCQ, PRPF18, PSMC6, PSMD14, RAB5C, RASA2, RBL2, RBPJ, RICTOR, RPL14, RPS20, RPS27A, RPS29, RPS6, RPTOR, SMAD3, SOS1, SPRED1, SPRY1, SRP19, STAT1, TDRKH, TLR5, TPR, TRIO, TTYH2, UBE2D2, UBE2I, UCP2, UCP3, XRN1, YWHAZ, ZBTB2, ZWINT

Column: 41467_2020_14396_MOESM7_ESM.xlsx-WikiPathways_male-Unnamed_19
Caption: similarities, a greater number of cell-specific loci were affected with aging in men. Notably, 9**6**  Supplementary Table 6
Genes (78): ABRAXAS1, AKAP7, ALG9, ANAPC7, ARHGEF3, BCL10, CDC42EP3, CELF2, CYCS, DAAM1, DBNL, DCP2, EIF3H, ESR1, H3C4, H4C16, H4C4, IRS2, ITGA4, JAK1, LPIN1, MAP3K1, MAP3K3, MAPK7, MYO1E, MYO9B, NARS2, NCK1, NDRG1, NEDD9, NOTCH1, NPAS2, NRP1, NUP205, NUP210, NUP35, PI4K2B, PIK3CG, PIK3R2, PIK3R3, PRKAA1, PRKCB, PRKCE, PSIP1, RAD23B, RAD50, RASGRF2, RORA, RPA1, RPL14, RPL26L1, RPS24, RPS29, RRAGC, SELL, SMAD4, SMAD7, SOS1, SOS2, SRP54, STAT5A, STIM1, SUDS3, SUMO1, TCF7, TLR6, TNFAIP3, TNRC6B, TPCN2, TRAT1, TRRAP, UBE2N, UCP3, UGP2, UQCRB, VAV3, ZNF256, ZZZ3

Column: 41467_2020_14396_MOESM7_ESM.xlsx-WikiPathways_male-Unnamed_20
Caption: similarities, a greater number of cell-specific loci were affected with aging in men. Notably, 9**6**  Supplementary Table 6
Genes (66): ADAM17, AKAP9, ARHGAP15, ARID1B, ATP5MG, ATP9B, AXIN2, CABIN1, CCDC88C, COX20, CUL1, EDEM3, ELP4, EPM2A, FER, FRS2, GPR132, H3C11, H4C12, H4C16, ITGB1, LEF1, MAP3K4, MAP3K7, MDM2, NCOA3, NF2, NFATC2, NUP160, NUP205, NUP210, NUP43, P2RY1, PDK1, PIK3CG, PIK3R1, PIK3R3, PIP5K1B, PML, PRKCE, PRKCH, PSMD14, PTPRJ, RAC1, RPA3, RPL14, RPS27A, RPS6, RXRA, SERPINE1, SMG7, SOS1, SRP72, STAT1, SYK, TAB2, TEC, TGFBR2, THEM4, TNRC6B, TXNL4A, UQCRB, VAC14, WASF1, WNT7A, ZNF266

Column: 41467_2020_14396_MOESM7_ESM.xlsx-WikiPathways_male-Unnamed_21
Caption: similarities, a greater number of cell-specific loci were affected with aging in men. Notably, 9**6**  Supplementary Table 6
Genes (61): AHCTF1, AHCYL1, ALG10, ARHGAP22, ASF1A, BCL10, COX17, DMAC2L, ELMO1, FZD1, FZD3, GNA13, GNB4, GNG2, H3C10, IMPA1, ING4, ITGB2, KAT2B, KIDINS220, MAP3K1, MAP3K5, MAP3K7, MRPL18, MYBL2, NFIA, NINJ1, NUP160, NUP210, NUP93, PABPC1, PIK3CB, PIK3R1, PIK3R3, PIK3R5, PIKFYVE, POLR1F, PRKAA1, PRKCH, PRKCQ, RAD23B, RAD50, RICTOR, RPL26L1, RPS27A, RPS29, SEC62, SESN3, SKI, SLC7A6, SMG6, SOCS1, SOCS2, SOS1, SSR1, STAT1, STAT5B, TCF4, TMED10, YWHAZ, ZNF273

Column: 41467_2020_14396_MOESM7_ESM.xlsx-WikiPathways_male-Unnamed_22
Caption: similarities, a greater number of cell-specific loci were affected with aging in men. Notably, 9**6**  Supplementary Table 6
Genes (58): AKT3, ARHGAP10, ARHGEF7, ATP5MG, AXIN2, CD244, CDC40, CENPO, CLASRP, CUL1, GNB5, GRAP2, GTF3C3, H2BC13, H4C16, H4C4, ING3, IRAK4, IRS1, ITGB7, LEMD3, MALT1, MAP3K4, MCFD2, MYC, NCK1, NCOR2, NDUFAF4, NOTCH1, NUP160, NUP54, PABPC1, PIK3CG, PML, PPARD, PRICKLE1, PRKCA, PRKCB, PRKCQ, PROK2, PSTPIP1, PTEN, RGS1, RPIA, RPL14, RPL26L1, SH2B3, SOCS1, SPARC, SPTBN1, SRSF3, STAT5A, TEC, TGFB1, TNFAIP2, TOPBP1, UBE2D1, ZFP30

Column: 41467_2020_14396_MOESM7_ESM.xlsx-WikiPathways_male-Unnamed_23
Caption: similarities, a greater number of cell-specific loci were affected with aging in men. Notably, 9**6**  Supplementary Table 6
Genes (57): ABI1, ABRAXAS1, ALG10B, ATP6V1H, BCL10, CSTF2T, CUL3, CWC15, DICER1, DMAC2L, DSTN, FZD1, GORASP2, GRAP2, H4C12, IRS2, JAK1, JAM3, JUN, KANSL2, MAP2K6, MYC, NCK2, NEDD4L, NFATC1, NOTCH2, NRIP1, NUP205, NUP43, PALM2AKAP2, PHLDA1, PIK3C2B, PIK3R1, POLR3F, PPM1A, PRKCB, PRKCQ, PSMD14, RGS1, RGS3, RORA, RPL26L1, RPTOR, SRSF6, SYDE2, TAB2, THBS1, TIMMDC1, TLR6, TLR9, TPM4, TRAM1, TXK, UBE2N, WASF1, ZEB1, ZNF337

Column: 41467_2020_14396_MOESM7_ESM.xlsx-WikiPathways_male-Unnamed_24
Caption: similarities, a greater number of cell-specific loci were affected with aging in men. Notably, 9**6**  Supplementary Table 6
Genes (48): ALG11, ARHGAP18, ARPC5, CBX3, CHMP4A, CYCS, DICER1, EED, FBXW11, FZD1, GSDMA, H3C4, IRS2, JUN, LAMC1, LEF1, MALT1, MAP2K6, MSL2, NDUFA12, NUP210, NUP54, PDK1, PIK3R1, PKM, PNOC, PPM1A, PRKCH, PRKD3, PSMD14, PTGER4, PTPRC, PXDN, RGS10, RGS3, RMI2, RPS19BP1, RPS27A, SEC61G, SOCS2, SRSF7, TGFBR2, UBE2D1, UBE2V2, VAV3, ZMIZ1, ZMYND11, ZNF706

Column: 41467_2020_14396_MOESM7_ESM.xlsx-WikiPathways_male-Unnamed_25
Caption: similarities, a greater number of cell-specific loci were affected with aging in men. Notably, 9**6**  Supplementary Table 6
Genes (45): ADCY3, AHCYL1, AKAP9, ARHGAP12, ATP5IF1, CDC40, CDK5R1, GNA13, H3C11, H4C16, KLF7, KRAS, LRRK2, MALT1, MAP4K4, MASTL, MED15, NDUFA12, NRIP1, NUP160, NUP35, PICALM, PIK3C2A, POLR1D, PPM1B, PPP1R12A, PPP2R5C, PRKCA, PRKCE, PRKCQ, RBL2, RGS10, RNPC3, RPL26L1, S100A9, SNRPB, SOS1, SUMO1, SUPT20H, TAB2, TDRD12, THBS1, UBE2D2, VTA1, YWHAZ

Column: 41467_2020_14396_MOESM7_ESM.xlsx-WikiPathways_male-Unnamed_26
Caption: similarities, a greater number of cell-specific loci were affected with aging in men. Notably, 9**6**  Supplementary Table 6
Genes (45): ADCY7, AP1S3, ARAP2, BDP1, CCAR1, CD164, CHMP3, CUL1, CYFIP2, FBXW11, H3C10, H4C16, HENMT1, LAT, MALT1, MAML3, MAP2K4, MAPK6, NDUFAF5, NUP43, NUP54, PIK3C2B, PIK3CB, PIK3R5, PPM1J, PPP3R1, PPP4R2, PRKCB, PRKCH, PSMD14, PTBP2, RANBP9, RGS9, RRAS2, SEC62, SLC8A1, SMAD2, SNRPF, SOCS1, SRPRB, SYK, TNIK, UBE2N, YEATS2, YWHAZ

Column: 41467_2020_14396_MOESM7_ESM.xlsx-WikiPathways_male-Unnamed_27
Caption: similarities, a greater number of cell-specific loci were affected with aging in men. Notably, 9**6**  Supplementary Table 6
Genes (44): BHLHE40, CDC7, COX20, CUL1, DGKZ, ENY2, FBXW11, FRS2, GNA12, GNB5, H4C16, H4C4, ICOS, IRAK4, IRS2, LAT, MAP3K7, MAPK13, MAPK7, METTL14, MTA3, NUP35, NUP43, NUP54, PGM2, PIK3C3, PIK3CG, PIK3R5, PRKCH, PRKCQ, PTEN, SF3B5, SMAD4, SOS1, SPCS3, TAGAP, TGFB1, THEM4, TNFAIP2, TNFRSF10B, TNRC6B, TPR, VAV3, ZNF253

Column: 41467_2020_14396_MOESM7_ESM.xlsx-WikiPathways_male-Unnamed_28
Caption: similarities, a greater number of cell-specific loci were affected with aging in men. Notably, 9**6**  Supplementary Table 6
Genes (39): BCL10, CYFIP2, DUSP10, FRS2, GNA15, GNB4, H2BC13, H4C12, MAP2K6, MAPK6, MAX, NCOR2, NEK7, NRP1, NUP35, PHC3, PIK3CB, PIK3R1, POLR3GL, PTBP1, PTGER4, RALA, RASGRP3, RGS9, RICTOR, SEC11C, SF3B5, SPTBN1, SREK1, SUDS3, TAF3, TEC, THBD, TLR9, TNFRSF11A, TPM4, TRAT1, XPO1, ZNF248

Column: 41467_2020_14396_MOESM7_ESM.xlsx-WikiPathways_male-Unnamed_29
Caption: similarities, a greater number of cell-specific loci were affected with aging in men. Notably, 9**6**  Supplementary Table 6
Genes (33): ADCY3, AP3D1, CHMP7, DAPP1, GNAL, GNB5, GRAP2, GRIP1, H4C16, LPIN1, MAP3K7, MAPK13, MAPK6, MDM2, MEAF6, NUP35, NUP43, PAG1, PELI2, PHLPP1, PIK3CG, PIP5K1B, PLD6, PTEN, PTPRJ, PXDN, RASA1, RASA3, RASGRF2, RPL14, SSH2, TNFSF4, ZNF286A

Column: 41467_2020_14396_MOESM7_ESM.xlsx-WikiPathways_male-Unnamed_30
Caption: similarities, a greater number of cell-specific loci were affected with aging in men. Notably, 9**6**  Supplementary Table 6
Genes (31): ACKR3, ADCY7, BCL10, BLNK, CEBPA, CHMP4B, CUL3, EPC1, FBXW11, H4C4, HNRNPA3, KIDINS220, MAP2K6, MSH2, NCOA3, NUP43, NUP93, PDE4C, PDLIM7, PIK3R1, POLR1F, PSMD14, PTPN1, RAB5C, RASGRP3, RGS1, RPS6KA2, TIFA, VDR, ZEB1, ZNF287

Column: 41467_2020_14396_MOESM7_ESM.xlsx-WikiPathways_male-Unnamed_31
Caption: similarities, a greater number of cell-specific loci were affected with aging in men. Notably, 9**6**  Supplementary Table 6
Genes (26): APBB1IP, CACNA1D, CEBPD, FBXL3, GNB4, H4C12, HNRNPA0, ING5, MALT1, MYC, NRIP1, NUP35, NUP43, PICALM, PRKAR1A, PTEN, RAD23B, RAP1B, RGS10, RPS6KA2, SNAP29, SOS1, TGFBR1, TNKS, VAV3, ZNF471

Column: 41467_2020_14396_MOESM7_ESM.xlsx-WikiPathways_male-Unnamed_32
Caption: similarities, a greater number of cell-specific loci were affected with aging in men. Notably, 9**6**  Supplementary Table 6
Genes (26): ADCY3, AHCYL1, ASAP2, CTNNB1, DUSP16, HYAL3, MAD1L1, MAP2K4, NAB1, NUP205, NUP43, PPIF, PRKAR1A, PRKCD, PSPC1, RAP1B, RASA1, RASGRP3, RBL2, SOS1, SOS2, TADA1, TGFBR2, USP8, ZEB1, ZNF667

Column: 41467_2020_14396_MOESM7_ESM.xlsx-WikiPathways_male-Unnamed_33
Caption: similarities, a greater number of cell-specific loci were affected with aging in men. Notably, 9**6**  Supplementary Table 6
Genes (25): ADCY7, BUB3, CD164, DAPP1, EPAS1, H4C16, IL33R, LGR4, MALT1, NUP210, PML, PRKCD, PSMD14, RASA2, SGK1, SLC9A1, SOD2, SOS1, SOS2, SPRED1, STAT1, TGFBR2, TGFBR3, VTI1B, ZNF426

Column: 41467_2020_14396_MOESM7_ESM.xlsx-WikiPathways_male-Unnamed_34
Caption: similarities, a greater number of cell-specific loci were affected with aging in men. Notably, 9**6**  Supplementary Table 6
Genes (23): AKAP13, BLNK, BTBD9, FRAT2, GAS2L1, KLF4, LPAR1, MEF2D, NAPG, NUP160, PKIA, RAD50, RASGRF2, SEC62, SLC8A1, SOS1, SPRED2, SSTR3, STAT5A, TAB2, TXK, UBE2I, ZNF419

Column: 41467_2020_14396_MOESM7_ESM.xlsx-WikiPathways_male-Unnamed_35
Caption: similarities, a greater number of cell-specific loci were affected with aging in men. Notably, 9**6**  Supplementary Table 6
Genes (20): CAMK1, ETS2, FBXW11, GNA13, KL, LEF1, MAP2K4, OSM, PSMD14, PTEN, RPL26L1, SIK1, SOS2, STAM, SUMO1, TBXA2R, TNFAIP2, TNFRSF10B, TNK1, ZNF669

Column: 41467_2020_14396_MOESM7_ESM.xlsx-WikiPathways_male-Unnamed_36
Caption: similarities, a greater number of cell-specific loci were affected with aging in men. Notably, 9**6**  Supplementary Table 6
Genes (19): ANAPC7, CUL1, CXCR4, FARP2, GNG2, IGFBP2, LGR4, MAP3K7, NCOA3, NRP1, NUP54, RALA, SERPINE1, SOS2, SRF, SYNE1, TPM4, TREM1, ZNF430

Column: 41467_2020_14396_MOESM7_ESM.xlsx-WikiPathways_male-Unnamed_37
Caption: similarities, a greater number of cell-specific loci were affected with aging in men. Notably, 9**6**  Supplementary Table 6
Genes (18): AKT3, AP3D1, CCAR1, COP1, CORO1C, GPR68, IGFBP3, KRABD3, MAP3K7, MED9, NCK2, PPARA, PXDN, RB1, SRF, TCF7, TNKS2, WWP1

Column: 41467_2020_14396_MOESM7_ESM.xlsx-WikiPathways_male-Unnamed_38
Caption: similarities, a greater number of cell-specific loci were affected with aging in men. Notably, 9**6**  Supplementary Table 6
Genes (18): ABRAXAS1, IL1B, MAP3K7, NCOA3, NUP35, PDLIM7, PIK3R3, PIK3R5, PPARD, RNF146, SLC25A24, STAT1, STEAP4, STRAP, USP8, WNT7A, XBP1, ZNF577

Column: 41467_2020_14396_MOESM7_ESM.xlsx-WikiPathways_male-Unnamed_39
Caption: similarities, a greater number of cell-specific loci were affected with aging in men. Notably, 9**6**  Supplementary Table 6
Genes (16): CLMN, GOLGA7, H4C16, HNRNPA3, IQSEC1, MAP4K3, NEDD4L, PELO, PICALM, PIK3R3, PLCD1, RARA, S1PR4, SNAP29, TGFBR1, ZNF607

Column: 41467_2020_14396_MOESM7_ESM.xlsx-WikiPathways_male-Unnamed_40
Caption: similarities, a greater number of cell-specific loci were affected with aging in men. Notably, 9**6**  Supplementary Table 6
Genes (15): ABI1, AKT3, BCL9L, CD164, LRRC25, NUP43, PIK3R3, PLCG2, RGS9, SLC4A7, SP1, STAMBPL1, TGFBR2, TPPP3, ZNF496

Column: 41467_2020_14396_MOESM7_ESM.xlsx-WikiPathways_male-Unnamed_41
Caption: similarities, a greater number of cell-specific loci were affected with aging in men. Notably, 9**6**  Supplementary Table 6
Genes (14): ARHGEF7, CCDC88C, GALNT7, MAP4K3, NAPG, PIK3R5, PPIF, PRKAR1A, SIK1, SOCS1, STAT5B, TPR, VAV3, ZNF514

Column: 41467_2020_14396_MOESM7_ESM.xlsx-WikiPathways_male-Unnamed_42
Caption: similarities, a greater number of cell-specific loci were affected with aging in men. Notably, 9**6**  Supplementary Table 6
Genes (12): HIPK3, IRS2, LEF1, MAP4K4, MED30, NCOA3, P2RY14, PRKCD, PRPF40A, RICTOR, TGFB1, TNFRSF10B

Column: 41467_2020_14396_MOESM7_ESM.xlsx-WikiPathways_male-Unnamed_43
Caption: similarities, a greater number of cell-specific loci were affected with aging in men. Notably, 9**6**  Supplementary Table 6
Genes (10): AKT3, BAK1, BET1, MAP4K4, NRP1, RTN4, SLC8A1, SOCS3, USP15, ZNF439

Column: 41467_2020_14396_MOESM7_ESM.xlsx-WikiPathways_male-Unnamed_44
Caption: similarities, a greater number of cell-specific loci were affected with aging in men. Notably, 9**6**  Supplementary Table 6
Genes (11): AP3D1, BCL6, DUSP10, FNDC3B, GNA13, LPIN2, RAD50, SGK3, SP1, VAV3, ZNF486

Column: 41467_2020_14396_MOESM7_ESM.xlsx-WikiPathways_male-Unnamed_45
Caption: similarities, a greater number of cell-specific loci were affected with aging in men. Notably, 9**6**  Supplementary Table 6
Genes (11): ATF5, CDCP1, CTNNB1, EDAR, GNA13, NAMPT, PDLIM7, PWP1, STXBP4, TAB2, ZNF682

Column: 41467_2020_14396_MOESM7_ESM.xlsx-WikiPathways_male-Unnamed_46
Caption: similarities, a greater number of cell-specific loci were affected with aging in men. Notably, 9**6**  Supplementary Table 6
Genes (10): EHMT1, FOXO3, GNB5, LRRK2, MAFF, MYCBP2, RETN, SYNE1, VAMP3, ZNF670

Column: 41467_2020_14396_MOESM7_ESM.xlsx-WikiPathways_male-Unnamed_47
Caption: similarities, a greater number of cell-specific loci were affected with aging in men. Notably, 9**6**  Supplementary Table 6
Genes (10): ACVR1C, CCR9, CORO1C, DOCK5, GNG2, PIK3R2, SNAP29, TRIB3, ZMYND8, ZNF101

Column: 41467_2020_14396_MOESM7_ESM.xlsx-WikiPathways_male-Unnamed_48
Caption: similarities, a greater number of cell-specific loci were affected with aging in men. Notably, 9**6**  Supplementary Table 6
Genes (7): CDK5RAP3, MCF2L, PPP2R5C, RASGRP3, SLC25A24, SLC4A7, ZNF786

Column: 41467_2020_14396_MOESM7_ESM.xlsx-WikiPathways_male-Unnamed_49
Caption: similarities, a greater number of cell-specific loci were affected with aging in men. Notably, 9**6**  Supplementary Table 6
Genes (7): ARHGEF18, DHTKD1, LCLAT1, MAPK8, PPIF, TPPP3, ZFP90

Column: 41467_2020_14396_MOESM7_ESM.xlsx-WikiPathways_male-Unnamed_50
Caption: similarities, a greater number of cell-specific loci were affected with aging in men. Notably, 9**6**  Supplementary Table 6
Genes (7): AMIGO2, GALNT7, HIPK3, PIK3R5, RAC1, ZMIZ1, ZNF563

Column: 41467_2020_14396_MOESM7_ESM.xlsx-WikiPathways_male-Unnamed_51
Caption: similarities, a greater number of cell-specific loci were affected with aging in men. Notably, 9**6**  Supplementary Table 6
Genes (6): ARHGEF3, BET1, CERK, RAVER2, TCF7L2, ZNF709

Column: 41467_2020_14396_MOESM7_ESM.xlsx-WikiPathways_male-Unnamed_52
Caption: similarities, a greater number of cell-specific loci were affected with aging in men. Notably, 9**6**  Supplementary Table 6
Genes (5): ACKR3, RTN4, TGFB1, VTI1B, ZNF100

Column: 41467_2020_14396_MOESM7_ESM.xlsx-WikiPathways_male-Unnamed_53
Caption: similarities, a greater number of cell-specific loci were affected with aging in men. Notably, 9**6**  Supplementary Table 6
Genes (5): AXIN1, GAS2L1, LPAR5, NCEH1, ZNF92

Column: 41467_2020_14396_MOESM7_ESM.xlsx-WikiPathways_male-Unnamed_54
Caption: similarities, a greater number of cell-specific loci were affected with aging in men. Notably, 9**6**  Supplementary Table 6
Genes (5): BBC3, GNA13, GNB4, PTBP2, ZNF431
